Paper: PMC4534423
Source: Rummagene, which extracts columns of genes from supplementary tables. Genes are given as human symbols even where the study used another organism, and not in the table's order.

Column: pgen.1005393.s007.xlsx-Sheet1-Table_S6_Sequences_of_Primers_for_PCR_and_Real-Time_RT-PCR_Analysis
Caption: sequencing analysis of 52 randomly selected study subjects. Primers for genotyping are listed in **S6 Table**  Sequences for primers for PCR and real-time RT-PCR analyses.(XLSX)  Click here for additional data file
Genes (7): CAV1, GAPDH, KCNQ1, NKX2-5, SCN1B, TBX5, ZFHX3
